Paper: PMC2596928
Gene lists read by software from the paper's tables and supplementary files (Rummagene). Names were converted to human gene symbols, whatever the organism studied; row order is not kept.

Column: v1.xml-Table_1-Antigen
Genes (11): OCA2, CHD5, SLC22A4, SLC7A11, SLC24A5, ELF3, TYR, MDM4, SOX13, ABCB5, SLC45A2
